Gene lists read by software from the paper's tables and supplementary files (Rummagene). Names were converted to human gene symbols, whatever the organism studied; row order is not kept.

Genes (9): C3 CCL2 CD8A CSF3 L1CAM NFKBIA NFKBIZ SBSPON STEAP4
Column: Table_1.doc-0-Table_1_v1_QRT-PCR_primers_used_in_the_study
Caption: profiles of 10 unselected DEGs were confirmed using SYBR Green-based qRT-PCR using sequence-specific primers (**Supplementary Table 1**)  QRT-PCR primers used in the study  Click here for additional data file

Genes (324): A2M ABCA1 ACP5 ACSL4 ACTC1 ADAMTS14 ADAMTS8 ADAMTSL1 ADORA1 ALDH1A1 ALOX12 ANKRD37 ANO4 AQP1 AQP11 AQP5 ARRDC3 ATP13A4 ATP8B1 B3GNT7 BAMBI BCL2L11 BCL3 BDKRB2 BMAL2 BMF C1R C1S C2 C3 C4A CA12 CA13 CA3 CA4 CACNA2D2 CADM2 CARNMT1 CASQ2 CCDC112 CCDC190 CCDC3 CCL2 CCL20 CCL5 CCN2 CD14 CD274 CD36 CD40 CDKL1 CEBPB CEBPD CFB CFI CHI3L1 CITED1 CLDN1 CLEC1A CLEC7A CNTN2 COXFA4L2 CRABP1 CRYM CSF2RB CSF3 CTNNA2 CX3CL1 CXCL10 CXCL12 CXCL2 CXCL5 CXCL8 CYP1A1 DCN DDIT4 DDIT4L DGKB DIRAS3 DKK1 DKK2 DMKN DNM1 DOCK11 DUSP10 EDN1 EMB EMILIN2 ENC1 EPAS1 EPHA3 EPHA7 EPSTI1 ESM1 F3 FAM13C FAM162A FAM167A FAM167B FAM216B FBXO24 FGF19 FHL1 FHL5 FILIP1 FLRT3 FNDC4 FOXA1 FOXS1 FRAT1 GADD45A GARIN1B GAS1 GFPT2 GFRA2 GOLGA7B GPR17 GREM1 GSAP GZMK HAND1 HAS1 HAS2 HHEX HIF1A HLA-DOB HLF HMGA2 HOMER2 HS3ST2 IFI27 IL18RAP IL1A IL1RN IL2RB IL36B IL6 INHBA INHBE INSIG1 IRAK3 IRF1 IRF8 ISG15 ITGA9 ITPK1 JAG1 KCNB2 KCNH7 KCNK5 KIF21B KLF9 KLK10 KLRC1 KLRK1 KRT80 L1CAM LACC1 LIPJ LNX1 LPAR3 LRP2 LRRC56 LTB4R LUZP2 LVRN MAB21L3 MACC1 MAFB MAP1LC3C MAP3K8 MARCHF11 MARCKSL1 MATK MCTP1 MLLT11 MN1 MRC1 MX1 MYB MYBPH MYCL MYORG MYOZ2 NAP1L5 NCCRP1 NCF4 NFKBIA NFKBIZ NOD2 NPPB NR4A2 NR5A1 NUPR1 NXPH1 OLR1 OTOG PALMD PAQR7 PARD6G PCDHAC2 PCSK1 PDGFRA PDZRN4 PGLYRP2 PIK3AP1 PIK3CG PLA2G4A PLA2R1 PLEKHG7 PLEKHS1 PLPP3 PPARGC1A PRAG1 PRICKLE2 PTGIR PTGS1 PTGS2 PTPRO PTPRU PTX3 RASGRP1 RASL11A RASSF9 REG4 RELB RGCC RIMS1 RIPK3 RIPOR3 RNASEK RND1 RPGRIP1 RRAD RTKN2 RTP4 SBSN SBSPON SCEL SCN3A SCRN1 SCUBE3 SELL SEMA6D SERPINB2 SERPINE1 SERPING1 SHISAL1 SIPA1L2 SLC11A1 SLC14A1 SLC16A2 SLC16A6 SLC16A7 SLC18B1 SLC26A4 SLC35F4 SLC37A2 SLC51B SLC9A7 SLCO4A1 SLFN11 SMOC1 SMURF2 SOCS3 SOX4 SPOCK2 SPTBN2 SRMS SST SSTR2 ST14 STAR STC1 STEAP4 STRA6 STRC SULT1B1 SV2C SYT1 SYTL5 TAGLN3 TCF23 TF TGM3 THBD THBS1 THBS2 THSD4 TIAM1 TIMP3 TIPE3 TMEM100 TMEM196 TMEM37 TMEM40 TNFAIP2 TNFAIP3 TNFRSF11B TNFRSF9 TNK1 TRPA1 TRPM6 TSHZ2 TUBAL3 UBA7 UBAP1L UPP1 USH1C VCAM1 VILL VWF WFDC1 WNT5B WNT7B XDH XIRP1 YPEL4 ZBTB12 ZC3H12A ZC3H12D ZKSCAN4 ZNF395 ZSCAN30
Column: Table_2.xls-Sheet1-Table_2_v1_DEGs_in_the_BESC_were_treated_with_LPS_compared_with_PBS_control
Caption: 16.91-, 10.48-, 3.39-, 2.14-fold, respectively. Antimicrobial factor DEFB10 increased by 2.79-fold (Figure 1 and **Supplementary Table 2**)  DEGs in the BESC were treated with LPS compared with PBS (control). The upregulated genes are shown in purple; the downregulated genes are shown in blue. Inf: infinite  Click here for additional data file

Paper: PMC7725876
